Gene lists read by software from the paper's tables and supplementary files (Rummagene). Names were converted to human gene symbols, whatever the organism studied; row order is not kept.

Genes (10): AJUBA, CASP8, CDKN2A, FAT1, HLA-A, NOTCH1, NSD1, PIK3CA, TGFBR2, TP53
Column: v1.xml-Table_1-Cohort_N

Paper: PMC4102633
